Paper: PMC12722025
Source: Rummagene, which extracts columns of genes from supplementary tables. Genes are given as human symbols even where the study used another organism, and not in the table's order.

Column: mmc15.xlsx-Table_S3-Unnamed_10
Genes (40): ADRB2, ATP6V1G2, BTG2, CASP1, CCR7, CD14, CENPU, CFLAR, CIMAP1B, CLEC2D, CXCL8, DYNC1LI1, EIF4E3, GABRR2, GBP1, GDAP2, GPR3, HAO1, HLA-DMB, KCNJ1, KLF10, KLF2, LTC4S, PAPLN, PRKCG, PSCA, RBM22, RBMXL1, REC8, RNASET2, SFN, SGIP1, SH3PXD2A, THRAP3, TNFRSF10C, TXNIP, WDSUB1, ZAP70, ZNF451, ZNRF2
